Paper: PMC8500670
Source: Rummagene, which extracts columns of genes from supplementary tables. Genes are given as human symbols even where the study used another organism, and not in the table's order.

Column: NIHMS1744433-supplement-Data_File.xlsx-Figure_5I_15D-Unnamed_1
Caption: and primer sequences for the main and supplementary figures and tables are summarized in **data file S1**
Genes (5): RPL11 RPS10 BCL2 CSNK1E RPL23

Column: NIHMS1744433-supplement-Data_File.xlsx-Table_S2-Unnamed_0
Caption: and primer sequences for the main and supplementary figures and tables are summarized in **data file S1**
Genes (16): NSD2 PRMT7 PRMT6 PRMT1 PRMT3 NSD1 SETD2 CARM1 KMT5A SUV39H2 NSD3 SETD7 DOT1L SUV39H1 SMYD3 PRMT8

Column: NIHMS1744433-supplement-Data_File.xlsx-Supplementary_Data_Table_5-Supplementary_Data_Table_5_Information_of_the_used_primers
Caption: and primer sequences for the main and supplementary figures and tables are summarized in **data file S1**
Genes (13): RPS24 RPS10 BCL2 RPL27A RPS14 RPL35 RPL27 RPL11 RPL7 RPL19 GAPDH RPS27 CSNK1E
